Paper: PMC11246424
Gene lists read by software from the paper's tables and supplementary files (Rummagene). Names were converted to human gene symbols, whatever the organism studied; row order is not kept.

Column: 41523_2024_Article_667.nxml-Table_3-Gene_name
Genes (23): BRCA2, PALB2, MUTYH, CHEK2, CDH1, PMS2, KRAS, APC, CDKN2A, ATM, XRCC2, MEN1, BARD1, NF1, FANCC, PTEN, MSH6, MRE11, RAD51D, BRIP1, RAD51C, BRCA1, TP53

Column: 41523_2024_667_MOESM1_ESM.pdf-4-Gene
Genes (43): CTNNA1, CASP8, ATRX, CHEK2, CREBBP, ATR, ARFRP1, CCND3, CD274, CBFB, ASXL1, CHEK1, CDK6, CUL4A, ARAF, ERBB2, EMSY, APC, BRD4, CCND2, CTNNB1, CDH1, CDKN1B, AR, AURKA, BRIP1, BRCA2, ATM, EPHB4, CDKN2A, CCND1, AURKB, CCNE1, BTG2, BCOR, CDK8, AKT3, BCL2L1, CDKN2B, CSF3R, ARID1A, AKT1, BRAF

Column: 41523_2024_667_MOESM1_ESM.pdf-5-Gene
Genes (47): GNAS, ERCC4, AMER1, MAP3K1, ERBB4, FGF3, HGF, FGF19, MCL1, JAK2, FGFR2, HRAS, KDM5C, FGF4, MEN1, FAS, GABRA6, KLHL6, GATA3, MYB, ERBB3, FGF23, FGF6, MUTYH, IKBKE, LYN, IGF1R, KEL, FGFR4, IRS2, KDR, FGFR1, EZH2, ESR1, GRM3, MAP2K1, MDM2, MTAP, MRE11, MDM4, JUN, MAP2K4, KRAS, FGF12, FUBP1, KDM5A, MSH3

Column: 41523_2024_667_MOESM1_ESM.pdf-6-Gene
Genes (46): NOTCH3, REL, TNFRSF14, PIK3CA, TNFAIP3, SPEN, PIK3C2B, NOTCH2, NSD3, TP53, RAD51D, PIK3R1, PALB2, VHL, PTEN, MYCL, PARP1, SMARCB1, SOX9, POLD1, NFKBIA, SMARCA4, SPOP, SMAD4, SDHB, RNF43, NFE2L2, RICTOR, NOTCH1, VEGFA, RAD21, RB1, ROS1, MYC, NBN, RET, SUFU, TET2, NF1, PPP2R1A, PRKCI, POLE, RAF1, STK11, TBX3, PDCD1LG2

Column: 41523_2024_667_MOESM1_ESM.pdf-8-Gene
Genes (13): CASP8, ARAF, AKT1, BRD4, ASXL1, ARID1A, ATR, ATM, BRCA2, ATRX, BCOR, CBFB, CDH1

Column: 41523_2024_667_MOESM1_ESM.pdf-9-Unnamed_0
Genes (19): ERBB2, ESR1, KLHL6, CTNNB1, KRAS, EZH2, FGFR2, GRM3, ERBB4, ERCC4, ERBB3, GATA3, KDM5C, KEL, KDR, MAP3K1, MAP2K1, MAP2K4, GABRA6

Column: 41523_2024_667_MOESM1_ESM.pdf-10-Unnamed_0
Genes (15): MAP3K1, RAD51D, MUTYH, NF1, MSH3, PTEN, MRE11, PALB2, NOTCH2, PIK3CA, MEN1, NFE2L2, NOTCH1, PPP2R1A, PIK3R1

Column: 41523_2024_667_MOESM1_ESM.pdf-11-Unnamed_0
Genes (15): SPEN, RB1, TBX3, SDHB, SPOP, RET, RNF43, SMARCB1, TNFAIP3, REL, TP53, SMAD4, SOX9, TET2, STK11

Column: 41523_2024_667_MOESM1_ESM.pdf-13-Gene
Genes (15): CCND1, CDKN2A, CCND3, ARFRP1, CCND2, AURKA, AKT1, CCNE1, BCL2L1, AR, CDK8, AURKB, CDK6, CD274, AKT3

Column: 41523_2024_667_MOESM1_ESM.pdf-14-Gene
Genes (12): FGF19, CSF3R, ERBB2, FAS, CDKN2B, EPHB4, EMSY, ESR1, CUL4A, FGF12, CTNNA1, CDKN2A

Column: 41523_2024_667_MOESM1_ESM.pdf-15-Gene
Genes (5): FGF19, FGF4, FGF3, FGF6, FGF23

Column: 41523_2024_667_MOESM1_ESM.pdf-16-Gene
Genes (16): FGFR1, MAP2K1, FGFR4, HRAS, FGF6, JUN, IKBKE, KRAS, JAK2, KDM5A, IGF1R, IRS2, HGF, GNAS, LYN, MAP2K4

Column: 41523_2024_667_MOESM1_ESM.pdf-17-Gene
Genes (13): NF1, PIK3C2B, PDCD1LG2, NFKBIA, PARP1, MYC, MAP2K4, MDM2, MYCL, MDM4, MCL1, NOTCH3, MTAP

Column: 41523_2024_667_MOESM1_ESM.pdf-18-Gene
Genes (14): PIK3C2B, PIK3CA, RAD21, ROS1, RAF1, TBX3, NSD3, VEGFA, STK11, RICTOR, PRKCI, RB1, TP53, PTEN

Column: 41523_2024_667_MOESM1_ESM.pdf-20-Gene_1
Genes (18): KDM5C, NBN, CDH1, ETV6, NF1, BRIP1, PTEN, APC, TP53, SMARCA4, BRAF, AMER1, EZH2, FUBP1, RB1, TNFRSF14, MYB, NOTCH2

Column: 41523_2024_667_MOESM1_ESM.pdf-20-Gene_2
Genes (12): CUL1, RAD23B, PTEN, LAD1, TP53, CDH1, RB1, GET3, DR1, SRCAP, EFCAB7, XKR4

Column: 41523_2024_667_MOESM1_ESM.pdf-21-Gene_Name
Genes (25): PALB2, KRAS, PTEN, MSH2, BARD1, MSH6, RAD51C, CDH1, PMS2, CHEK2, MEN1, BRIP1, BRCA2, ATM, CDKN2A, XRCC2, TP53, FANCC, APC, NBN, NF1, MRE11, BRCA1, RAD51D, MLH1

Column: 41523_2024_667_MOESM1_ESM.pdf-22-HGNC; 41523_2024_667_MOESM1_ESM.pdf-22-Unnamed_5
Genes (26): KRAS, FANCC, MSH6, MSH2, APC, BRCA2, MEN1, XRCC2, CHEK2, ATM, BRIP1, PALB2, NBN, BRCA1, PMS2, MLH1, BARD1, MRE11, PTEN, RAD51D, TP53, NF1, RAD51C, MUTYH, CDKN2A, CDH1
